Paper: PMC8352963
Source: Rummagene, which extracts columns of genes from supplementary tables. Genes are given as human symbols even where the study used another organism, and not in the table's order.

Column: 41467_2021_Article_25191.nxml--Marker; 41467_2021_25191_MOESM6_ESM.xlsx-P-values_Fig_2b-Unnamed_6
Caption: We next assessed the potential of the 13 serum factors (IL-10, CCL2, CCL**4**)  Performance of each candidate markers dichotomized into lower than or higher than the cutpoint or of the combination of HGF and CXCL13 to predict death during the follow-up of COVID-19 patients enrolled in LUH-1, LUH-2 and the FCS cohortsHGFCXCL13CXCL9IL-6CCL2CXCL10IL-1RACCL4VEGF-AIL-15IL-10IL-1βLIFCombination of HGF and CXCL13HGF/CXCL13
Genes (10): CCL2 CCL4 CXCL10 CXCL13 CXCL9 HGF IL10 IL15 IL6 LIF

Column: 41467_2021_25191_MOESM6_ESM.xlsx-P-values_Fig_2b-Unnamed_0
Genes (13): CCL11 CCL2 CCL4 CXCL10 CXCL13 CXCL9 EGF FGF2 HGF IL10 IL15 IL6 LIF

Column: 41467_2021_25191_MOESM6_ESM.xlsx-P-values_Fig_2b-Unnamed_3
Genes (12): CCL2 CCL4 CXCL10 CXCL13 CXCL9 EGF FGF2 HGF IL10 IL15 IL6 LIF

Column: 41467_2021_25191_MOESM6_ESM.xlsx-P-values_Supp_Fig_3-Unnamed_0
Genes (12): CXCL1 IFNG IL17A IL18 IL2 IL22 IL27 IL4 IL7 KITLG TNF VEGFD

Column: 41467_2021_25191_MOESM6_ESM.xlsx-P-values_Supp_Fig_3-Unnamed_3
Genes (16): CCL11 CCL3 CXCL1 CXCL12 IFNG IL13 IL17A IL18 IL2 IL22 IL27 IL4 IL7 KITLG TNF VEGFD
